Paper: PMC9868722
Source: Rummagene, which extracts columns of genes from supplementary tables. Genes are given as human symbols even where the study used another organism, and not in the table's order.

Column: Table_1.XLSX-lactate_metabolism_genes-ACTN3
Caption: as two independent datasets. The included patients and detailed metabolism-related genes are listed in **Supplementary Table 1**  Clinical information in the included datasets  Click here for additional data file
Genes (24): PNKD, PER2, TP53, LDHC, SLC16A1, HAGH, LDHB, SLC5A8, MRS2, SLC16A8, HIF1A, SLC16A3, DARS2, LDHAL6B, SLC25A12, PFKFB2, SLC16A7, SLC5A12, TIGAR, PARK7, LDHA, LDHD, EMB, LDHAL6A
